Paper: PMC12654880
Gene lists read by software from the paper's tables and supplementary files (Rummagene). Names were converted to human gene symbols, whatever the organism studied; row order is not kept.

Column: pbio.3003515.s007.xlsx-S5_Table-Unnamed_14
Genes (6): KRT81, KRT74, KRT20, KRT38, KRT7, KRT15
